Source: Rummagene, which extracts columns of genes from supplementary tables. Genes are given as human symbols even where the study used another organism, and not in the table's order.

Genes (146): KCNQ2 RIT1 CACNB2 MYOM1 KCNQ1 GAA SNTA1 ELAC2 RYR2 FKTN DMD ANK2 KCNT1 GLA NPPA RASA1 SPRED1 SLC22A5 DSG2 MTO1 PLEKHM2 ACTC1 SDHA CSRP3 FKRP SCN1A FHL2 NEBL ACTN2 KCNK3 PDLIM3 DOLK RAF1 MYL4 LDB3 SLC2A1 CACNA1C SCN1B LAMP2 TGFB3 SHOC2 SCN10A KCNJ2 DSP A2ML1 SCN5A PKP2 CALM2 KCNJ8 LMNA GJA5 CACNA2D1 TXNRD2 KCNA1 MYL3 CTNNA3 DSC2 ILK NEXN KCNJ5 BRAF KCNE2 KCNH2 CALM1 ALMS1 GPD1L JUP PTPN11 SLMAP FHL1 HCN4 SCN9A TNNI3 EMD KCND3 TCAP MYPN CPT2 LAMA4 SCN8A KCNA5 TMPO SCN2B HRAS GATA6 MYBPC3 SGCD PLN CRYAB MYL2 CHRM2 NF1 MAP2K1 TRPM4 ACADVL CASQ2 CALR3 KCNE3 PRRT2 MYLK2 PRDM16 TNNC1 AGL SOS1 RANGRF AKAP9 PRKAG2 TRDN CTF1 KCNE1 MYH6 LRRC10 DTNA TMEM43 DES JPH2 GATA4 SOS2 TMEM70 EYA4 CALM3 NKX2-5 TNNT2 ANKRD1 MED12 FLNC RBM20 MYH7 DEPDC5 CAV3 TPM1 BAG3 TTN PCDH19 TTR MAP2K2 ABCC9 GATAD1 CBL KCNE5 SCN3B KCNQ3 SCN4B VCL MYOZ2 RRAS
Column: jamacardiol-e222455-s002.xlsx-Supplemental_Table3_rollup-Variants_observed_in_the_cardiomyopathy_and_arrhythmia_comprehensive_testing_cohort_N_4_782
Caption: Variants Observed in the Cardiomyopathy and Arrhythmia Comprehensive Testing Cohort  Click here for additional data file

Paper: PMC9366660
